Paper: PMC9501700
Gene lists read by software from the paper's tables and supplementary files (Rummagene). Names were converted to human gene symbols, whatever the organism studied; row order is not kept.

Column: Table_1.xlsx-Sheet1-Official_gene_symbol
Caption: genes (IRDEGs) that were significantly associated with the MCI group ( Figure 2J ; **Supplementary Table S1**)  Click here for additional data file
Genes (165): ACO1 ACTG1 AKT1 AVP B2M BTN3A1 CACYBP CASP1 CASP3 CD14 CD37 CD3D CD3G CD4 CD74 CD86 CDK9 CKLF CMTM2 COX5B CSF1R CSK CTCF CTSB CXCL16 CYBA DDIT3 DHX33 EFTUD2 EGLN2 ELF4 ELMOD2 ELOC ELP2 ENG FCN1 FGFRL1 FXR1 GMFG GRN GSTP1 HCK HLA-A HLA-F HMGB2 HNRNPL HSP90AA1 HSPA1B HSPA1L HSPA4 HSPA8 IFI30 IFIT5 IKBKG IL16 IL1B IL2RG INSL3 IRAK1 IRF1 ITGAL ITGB2 JAK1 JUND KLRC3 KRAS LCP2 LILRB3 LTBR MAP3K14 MC1R MTA1 MYH9 NCK1 NCKAP1L NDRG1 NFAT5 NFATC3 NFKB1 NFKBIA NFYC NKIRAS1 NLRP1 NLRX1 NR1H2 OPTN PIAS4 PIK3CA PIK3CD PIK3R2 PLCG1 PLCG2 PLXNB2 PPP3CA PRDX1 PSMC2 PSMC6 PSMD10 PSMD2 PSMD6 PSME3 PSTPIP1 PTAFR RABEP1 RAC2 RBCK1 RBP7 RCAN1 RELA RELB RIPK1 RNASE2 RNF31 RPS6KA4 RUBCN RXRB S100A10 S100A12 S100A8 S100A9 S100P SELENOK SEMA4B SEMA4D SH2D1A SH3BP2 SIAH1 SIGLEC10 SIGLEC9 SKIC2 SLPI SMARCA4 SOD1 SP1 STAT5A STAT5B SYK SYTL1 TAPBP TAPBPL TK2 TLR10 TMSB10 TNFRSF10B TNFRSF17 TNFRSF1B TNFRSF4 TNFRSF8 TNFSF10 TPM2 TPT1 TRAT1 TRIM26 TRIM27 TRIM28 TRIM38 TRPC4AP TYK2 UBE2V2 UNC93B1 VAV3 VENTX VIPR1 ZMYND11 ZYX
